Paper: PMC13537329
Source: Rummagene, which extracts columns of genes from supplementary tables. Genes are given as human symbols even where the study used another organism, and not in the table's order.

Column: PCN-80-757-s001.xlsx-Sheet1-Unnamed_3
Genes (50): AFG2B ARG1 AZI2 BCAR3 BLOC1S2 CDH11 CIMIP6 COQ10B CREBL2 CREG1 FGF12 GABRA1 GDE1 GORAB HINT1 IARS1 IFNA10 IFNA14 IFNA16 IFNA17 IFNA4 IFNA7 KIAA0753 KRT28 LY6G5C MAPK1IP1L MBD3L2 MBD3L3 MBD3L4 MBD3L5 NTS ODC1 OOEP POLR2G PPIL3 PTX3 RGN SERTM1 SH3YL1 SKA2 TES TIPARP TOR1B UBASH3B UBE2G2 UFC1 WDR45B ZDHHC13 ZNF559 ZNF575

Column: PCN-80-757-s002.xlsx-Sheet1-Unnamed_3
Genes (315): ADHFE1 AGPAT4 AIF1L AK2 AKIRIN1 AMDHD1 ANXA1 APOL4 AQP1 AQP7 AR ARHGEF25 ARHGEF6 ASIC1 ASTN1 ATP2B4 ATP6V1G2 BAG5 BCAS3 BRWD3 BTBD3 C17orf107 CALCA CALN1 CAPN11 CAPN5 CAPN6 CCDC68 CCL2 CCL8 CD1E CD209 CD38 CD69 CDCA5 CEND1 CFAP418 CHIC1 CHRNB2 CHST3 CIDEB CLCF1 CLIP3 CNIH3 CNOT8 COPG1 COPZ1 COPZ2 CORO2B CRABP1 CREB3L2 CSGALNACT1 CSRP3 CXCL11 CXCR3 CYBB CYBRD1 CYP2C19 CYP4Z1 CYYR1 DDN DIRAS2 DNAJB5 DOK1 EFHD1 EIF5A EIF5AL1 EIF5B ELK1 ELOVL4 EME1 ENO2 ENTHD1 ETV4 FAM222B FAM53C FBF1 FCER1G FKBP10 FOXF2 FOXM1 G3BP1 G3BP2 GABRE GATAD2B GBP2 GBP3 GDF11 GJB3 GLP1R GNAT1 GOLT1A GRIK1 GSDMA GYS2 HCCS HDAC1 HDAC8 HECTD3 HLA-G HMGA1 HMGCLL1 HNRNPA1 HOXA1 HSPE1-MOB4 HVCN1 HYOU1 IDE IGF2BP1 IGLON5 IGSF1 IL10 IL6ST IP6K2 JOSD1 JTB KAZALD1 KCNA6 KCNC3 KCTD10 KIAA0040 KIAA0825 KLHL20 KRT33B KRT72 KRTAP2-3 KSR2 LOXHD1 LRATD1 LTAP1 LUC7L3 LUZP2 LZTS3 MAPK1 MARCKSL1 MBD2 MBL2 MCPH1 MED9 MINK1 MMS19 MOB4 MOCS1 NAALADL2 NACC1 NBL1 NCALD NCDN NCR3LG1 NFIB NHP2 NIBAN1 NKX3-1 NME8 NOS1 NOVA2 NRSN2 OAF OLIG1 OPTC PA2G4 PABIR1 PANK3 PATL1 PGRMC2 PHLDA3 PIK3R3 PILRB PLAC8L1 PLEK2 PLEKHA2 PLEKHH1 PLEKHO2 PLEKHS1 PMM2 PNCK POLDIP3 POPDC3 PPIP5K1 PPM1N PPP1R18 PPP1R2 PRCC PRDM1 PRDM8 PRICKLE4 PRKAA1 PRKACA PRKCG PRRT4 PRX PSKH1 PSMD5 PSME1 PSTPIP2 PTER PTOV1 PTPN1 PTPN14 PURG PXN PYGB RAB11FIP2 RALY RASL11B RASSF4 RBBP4 RBM20 RD3 RELL2 RHBDD1 RHOC RNASEH2A RNF2 RNF39 RPH3A RPN2 RPRD2 RSAD2 RSBN1 RSPH6A S100A14 S1PR2 S1PR3 SAMD4B SCAMP5 SCNN1A SCRT2 SERINC1 SFT2D1 SFTPA1 SFTPA2 SHC1 SHISA6 SIGLEC7 SLC25A33 SLC25A53 SLC2A10 SLC38A1 SLC38A7 SLC41A1 SLC4A10 SLC6A16 SLN SMAGP SMARCC2 SMIM19 SMS SORBS3 SPATA12 SPIB SPOCK3 SPRR4 SPRY3 SPRY4 SSBP3 SSX7 STK32B STRN4 STX18 SUSD2 SYT2 TAP2 TBR1 TFAP2C TFAP2D TFE3 TMEM144 TMEM43 TMEM69 TMEM80 TNFSF9 TNP1 TNRC6A TP53INP2 TPD52L3 TPP1 TRA2A TRAM1 TRIM21 TRIM44 TRIM5 TRMT112 TRO TSKU TSPAN7 TTC3 TTC9 TTL UBE2G1 UBL7 VAT1 VCF2 VGLL1 VWA1 WARS2 WDR46 WFDC12 WNT5A WNT7B WNT8B YES1 YY2 ZBTB39 ZBTB44 ZC4H2 ZDHHC15 ZDHHC8 ZFP36L1 ZMAT4 ZNF18 ZNF311 ZNF561 ZNF620 ZNRF2
